Paper: PMC6003871
Gene lists read by software from the paper's tables and supplementary files (Rummagene). Names were converted to human gene symbols, whatever the organism studied; row order is not kept.

Column: v1.xml-Table_2-Name
Genes (30): ADM, C1orf116, CD274, DMTN, FAT1, FCGR1A, FCGR2A, FOXO4, FUT8, GAA, GABARAPL2, H4C1, KAT2B, KCNH7, KCNJ2, KIAA0513, KIF21B, LGALS3, MAN2A2, MAP2K7, MED21, MIMS2, NDST1, PRRG4, RBM38, SLC6A8, SPTB, TRIM58, XK, XPO7
